Paper: PMC5219001
Source: Rummagene, which extracts columns of genes from supplementary tables. Genes are given as human symbols even where the study used another organism, and not in the table's order.

Column: v1.xml-Table_1-Gene
Genes (6): HTR2C, GLP1R, MCHR1, CNR2, SLC5A1, DPP4
